Paper: PMC10055234
Source: Rummagene, which extracts columns of genes from supplementary tables. Genes are given as human symbols even where the study used another organism, and not in the table's order.

Column: media-1.xlsx-ZCCHC17-FLAG_Analysis-Unnamed_0
Caption: 91 unique binding partners for ZCCHC17 were identified in human iPSC-derived neurons (Figure 1D, **Supplemental Table S1**)
Genes (661): LGALS3 ATP6V1D VCL RPL23 LASP1 RPL34 SRP9 KPNA3 RAB7A RPS28 DDX17 GLIPR2 HADHA SLC2A1 DDOST TRMT112 JMJD6 MRPL34 CLTC KPNB1 KLC1 NONO TKT YY1 CKAP4 SEPTIN5 NAP1L4 RPL19 TMED2 C3 CGN RPS24 COPS5 SERPINB12 PNN CTSD SEPSECS PSMB6 AP2M1 VDAC2 NHSL2 CCT2 LENG1 YWHAG AP2B1 RAB5A CCT7 WDR77 IFIT5 MAPRE1 RAB10 PURA RPS3A MTCH2 PDIA3 SLIT2 TMED10 KHDRBS1 CAPZB YBX1 RPS6 ALB CCT5 RPS14 ALDH9A1 MYH10 RPS15A RPL32 NEBL RPL4 MRPL32 GNB1 SNRPD2 PPM1B RPS8 DSC1 G6PD RPL28 PAICS CAPRIN1 PSRC1 SLC25A6 EIF4H FEN1 SLC25A11 PTN ATP6V1A PFKFB3 MRPL40 ZC3H15 EIF4B RPL36 RPS19 DCX BUD23 HNRNPK TTC23 PIN4 PPP2R1A PA2G4 ARHGAP26 RPL15 PRKRA RPL22 HMGB1 SCP2 WARS1 CSNK2A2 SLC25A4 FAM76A PSMD11 CMBL LSM4 FLNC FTL ATAT1 MAPK1 ZNF706 DTD1 FRG1 RPL13A RPL14 VDAC3 DKK1 RBM39 CARS1 ARF6 HSP90AA1 EIF5 MRPS11 NDUFS5 RPS17 HNRNPA0 RPS5 RPL6 TUFM PSMB5 GNL3L PSAT1 CSNK1A1 EIF3G HNRNPH1 SPNS1 DPYSL5 SPIN1 FAM32A DIMT1 FKBP3 DNAJA1 PSMC4 EDF1 DIRAS2 RTCB TUBB8 SLC1A3 IFIT1 MPG RPS27 DDAH1 ACTR1A SCRN1 ANXA1 NACA RBM8A RPL31 CHCHD1 MAP4 H4C1 POLDIP3 MANF PRDX1 RPS9 YWHAE CAPZA1 DPYSL3 PFKFB2 ENO2 EEF1G PSMB3 CCN2 RPL35 DECR1 KRT14 NARS1 PTPN11 CLCC1 PSMA2 DENR PGAM5 DHCR7 HNRNPU RPL35A RPL18A RIT1 GAP43 TPP1 PRDX4 EIF3E RPS13 TFPI2 ARHGDIA RPL5 HYOU1 EIF3J FAM50A CAP1 RAN CLNS1A DRC8 PRMT5 EWSR1 RPS4X DDX47 GSR PDIA5 PFN1 LSM14A EIF4A2 MTMR14 AIDA RPS25 MDH1 G3BP2 RPS16 PNO1 RTN4 ANXA6 RPL10A FKBP2 BOLA2 RPL38 UGP2 RUVBL1 RPL27 RPL7A ACYP2 RPS3 RPL3 RPL12 CIRBP CALR PYM1 GGCT MTIF3 PCBP1 DNAJC13 SEC62 NES RPL11 SLC25A1 PSMA6 HRNR RPL24 ACTR3 TPT1 PLPBP GTF2F2 GUF1 DNAH9 SSR1 EEF2 RUVBL2 GTF2B EIF4A1 MGST3 ETFRF1 TSLIG3A PRPF31 ECI2 UQCRC2 PPIB MORF4L2 HNRNPD EIF4A3 SNRPD3 YARS1 YWHAZ YWHAQ TPPP HABP4 COTL1 PAFAH1B1 VAPA OTUB1 AIMP2 PSMA5 PEPD YWHAB UBA1 RPL9 IFRD1 HNRNPM KRT16 EIF3I ZCCHC10 KIF20B PARK7 YBX3 TUBB2B BDNF BSG ERH PKM AIFM1 SUB1 PURB CSTB ATP5F1C SFXN1 SERPINB6 SLCO2A1 DNAJC8 MRPL14 RPL8 CAP2 ABCF1 RPL27A HNRNPA3 DPYSL4 CTTN CCT4 DPP7 KRT78 KRT17 VCP NAF1 TPI1 DDX6 LZTR1 RPS20 KRT5 IDH2 CALML5 CCT8 MORF4L1 HSP90B1 CHMP2B PSMC3 FABP7 PSMB2 NUDT21 FHL1 ACTN4 STAU1 PDIA6 FTH1 TRIM21 ZMAT2 ESD ALYREF RBMX HSD17B12 HNRNPH2 ENO1 RACK1 TUBB SERPINH1 PFN2 CCT6A HNRNPA2B1 CORO1C MARCKS THYN1 HSPD1 SEPTIN3 GPI TRIM4 ATP6V1E1 NPM1 ZCCHC17 SEPTIN11 ABCF2 EIF2S1 KRT77 RPL13 CAND1 CLP1 AHCY ACTN1 ATP5F1B PIP4K2B LANCL2 PGAM1 SHMT2 SRP68 ZC2HC1A LSG1 RALA CYC1 UBTF RND3 RPS7 SNX25 ACP1 HSPA8 IMPDH2 CCT3 PGD MESD PSMA4 NIPSNAP2 MRPL33 FAM76B GFAP CS HSP90AB1 PAFAH1B3 GNS DPYSL2 HSPB1 CDC42 HDGFL3 ARPC2 ARHGEF2 PHB2 SYNCRIP KRT2 RPL7 TECR CANX PRDX6 PDAP1 CKB MOB2 CNN3 EEF1A2 ATP5PO RTRAF HMGB3 EPB41L3 GAPDH RDX ATP6V1B2 PLBD2 BCKDK GAR1 TCP1 FSCN1 ACAT1 RPLP1 NUCLEOLIN CSRP1 RBFA RPS29 RUFY3 CSRP2 ATP5F1A CRKL WDR1 MAPRE3 PHB1 EPB41L5 SLC3A2 RPS23 FBL SRRM2 PRDX2 DSP SLC7A5 ATP5MK ARF4 FAU VDAC1 SARNP ZRANB2 KRT6A SEPTIN8 LGALS3BP ACIN1 TMA16 ABAT HMGA1 LRRC59 CD63 MAP6 SDCBP SSB MAP1B EIF2AK2 SEPTIN7 RTN3 HNRNPH3 FLG2 VPS35 SERBP1 STK38 BUD31 GDI2 LAMP1 DDX1 MEST MDK MRPL11 PRDX3 PDIA4 PAIP1 RPS27L NF2 RPS2 UBE2N SRP14 NOB1 DLD PGK1 FGF2 RPLP2 TFAM PELO SFXN3 TXN IDH1 GSTP1 SEPTIN9 P4HB CLIC1 ABLIM1 SRP72 FABP5 DDX49 BCAT1 PPIL4 GULP1 UCHL1 TOMM34 PIN1 ALDOA DEK PSMB1 EIF2S2 SUCLG1 SBDS PYGB ATP5PB SLC25A5 ZZEF1 TOMM20 PIP4K2C MTDH RNPS1 TUBB3 KRT9 ERP29 RPS12 PSMB7 ACTR8 G3BP1 KLHL17 CHLSN TUBB4A RPL37A DCD MRPS12 CWC22 SOCS7 MRPL15 DCLK1 PEBP1 RIOK1 MACF1 NTPCR AGK HSPA9 BTF3 CFL1 SFPQ PSMD3 SLC25A3 MAP2 NOP16 RPL21 ANXA5 XRCC6 IFI16 VIM CNP PUF60 ZNF593 GSS TBCB CNBP CAVIN1 RPL29 PRMT1 RPL18 PHF6 PSMA1 MSN CRIP2 TRIM28 NOSIP GDI1 FSIP2 HSPA5 TUBB2A LRRC47 HACD3 API5 MRRF AP3M1 GPNMB NUDC PSMA3 MRPL16 CMAS CDC42EP4 DRG1 LACTB MDH2 MCTS1 FUS RO60 KRT10 TACO1 STK38L MRPS21 PRDX5 PHGDH RPS15 RAB11FIP5 CCDC124 LDHB CALCOCO1 SRP19 CTSB CRMP1 RPS18 DCLK2 POLR1F RPS11 DDX5 KRT1 EEF1D ILF2 PAK1IP1 HADHB PSIP1 TIMM44 TRMT10C DUSP3 S100A8 VAT1L NAGK RPSA CAMK2D RPL23A MARK2 ILF3 METAP2 FLNA TUBB4B IVNS1ABP LAMP2 YWHAH LTV1 RNH1 PPIA RPS27A DPM1 PEA15 RPL30 APEX1

Column: media-1.xlsx-FLAG-ZCCHC17_Analysis-Unnamed_0
Caption: 91 unique binding partners for ZCCHC17 were identified in human iPSC-derived neurons (Figure 1D, **Supplemental Table S1**)
Genes (631): RPL36 PAICS FHL1 VIM CNP ZNF471 HSPB1 NUDT21 EEF1G EIF3G EEF2 RPS18 CORO2B RPS15A CCN2 KRT16 PSMA4 MEST RPS20 HADHA SPIN1 RPL18 RNPS1 SCRN1 HSP90AB1 ILF3 HNRNPH2 RPL37A CFL1 DENR DHX15 RPL14 G3BP1 POLR1F RPL38 FAU DECR1 TOMM20 PSMA3 DKK1 MDK PIP4K2B EIF4B TRIM21 IFIT5 MRPS11 DDX5 RIT1 MANF NAF1 YWHAB RACK1 ERH CYC1 LDHB FAM32A ETFRF1 YARS1 RPL9 SMNDC1 GLIPR2 KPNA4 PPIB HNRNPU MGST3 SEPTIN9 PIN4 CKAP4 EIF2S2 SERPINH1 BUD23 RPL34 ZNF593 CFAP20 FLG2 MRPS12 MRPL34 EPB41L3 RPL23A ERP29 CIRBP NPM1 STAU1 APEX1 CAVIN1 SUB1 RPS27L RPS8 PLBD2 EIF4A2 KPNB1 MRPL14 TUBB PEBP1 METAP2 TUBB4A HMGA1 PSMA2 GDI2 RTN3 CLCC1 LACTB ABCF1 RTN4 CAMK2D DDX1 ENO1 CHCHD1 HACD3 RPL10A MAPK1 RALA API5 SRRM2 PSMB1 CTSD RPS13 PFKFB3 DTD1 RPL4 MRPL16 KLC1 TIMM44 SYNM SLC25A3 PDIA5 MRPL32 PTPN11 DNAH9 KRT1 GTF2B SRP14 NOB1 GAPDH CSNK1A1 HSD17B12 VAT1L GAR1 CTSB KIF20B RPL27 EDF1 PAFAH1B1 CCT2 VPS35 PLPBP FAM76A GPI DSC1 SSB PGAM1 CLP1 NIPSNAP2 ALDOA MARCKS LASP1 AIMP2 PHB1 RPS15 HMGB3 PRDX2 TPI1 EIF4A1 CDC42EP4 HDGFL3 CRIP2 HSP90AA1 RPL7 DEK G3BP2 PFKFB2 VDAC2 HNRNPA3 PRDX3 PNO1 PNN ACTN1 NONO CAP2 ATAT1 RPS16 CRMP1 ZC2HC1A RPL13 SFXN1 RPS7 KRT2 PAK1IP1 DIMT1 CARS1 THYN1 SNX25 DHCR7 RPS5 HNRNPA0 CALR WARS1 RUVBL2 ZCCHC10 PDIA3 BCKDK AIFM1 FAM50A SARNP PEA15 EIF3I CHMP2B LAMP1 RPL31 CAPZB KLHL17 SEPTIN11 PURA ATP6V1B2 PFN1 MPG ANXA6 YWHAH NHSL2 PHF6 SOCS7 JMJD6 ATP6V1E1 ASAH1 PEPD BTF3 DSP RPS4X C3 RPS23 LSM14A CNN3 PFN2 XRCC6 COTL1 PYGB MTDH ACYP2 FTH1 SRP19 PRPF31 YWHAQ ARPC2 PPM1B PRMT1 PUF60 YY1 PRDX5 RPL29 ANXA5 GSR TFPI2 RPL22 HADHB RPL24 DCN KRT9 MAP4 DNAJC13 TMEM33 MESD DPYSL2 RBMX RPS3 ATP6V1A STK38L PGAM5 DCX ACTR3 SUCLG1 SLC25A5 RPSA GATAD1 IDH1 LENG1 UCHL1 NAP1L4 ZMAT2 PSMA1 TUBB2B DNAJA1 YWHAG AHCY PPIA WDR1 RPL15 ZC3H15 CSTB CCT6A NF2 HSPA9 FABP5 EWSR1 GUF1 EPB41L5 FTL MACF1 ATP5F1A MDH1 ACP1 PSMA5 PRDX4 CAPZA1 GTF2F2 ACIN1 SBDS POLDIP3 MDH2 MARK2 PAFAH1B3 DPM1 CMAS ZCCHC17 PRCD GNB1 RPLP1 RPS24 GULP1 CSNK2A2 LRRC47 RPS27 PURB EIF2S1 IFRD1 MCTS1 ABLIM1 PGK1 PSMA6 ATP5F1C SLCO2A1 UBE2N CAP1 HNRNPH1 HNRNPK NACA ZNF787 PCBP1 ZZEF1 RPS25 PTN GSTP1 RPL7A IDH2 ZNF706 SLC25A1 TPP1 CKB ACTN4 SFPQ SFXN3 BOLA2 EIF4H HABP4 PRDX1 DNAJC8 UQCRC2 OTUB1 EIF4A3 NUP188 MRPL11 HSPD1 DRC8 FAM76B RPL8 ARHGEF2 TKT KRT10 PELO PIN1 SERPINB6 MACROH2A1 DIRAS2 SLC3A2 VDAC3 FSCN1 PSMB5 PSRC1 MTIF3 PABPN1 RPL27A ABCF2 CALML5 FGF2 RPL30 MAPRE3 KRT6A MORF4L2 TACO1 LANCL2 DDX49 RDX LRRC59 RPL11 DDX17 BUD31 RPS19 TPPP MAP1B EIF2AK2 HMGB1 YBX1 KRT5 GPNMB CCT4 HSPA8 MRPL40 SEPTIN3 CMBL TCP1 ARHGDIA MOB2 SRP9 RPS2 P4HB VCP RPS12 AIDA SLC25A6 SERBP1 TUBB8 FABP7 HNRNPM FSIP2 TUBB3 PSMD11 PKM H4C1 ACTR8 FEN1 SLIT2 YWHAE VCL PHGDH CCT7 LAMP2 EEF1A2 TUFM FLNA YWHAZ CGN MYH10 YBX3 PSMB6 CORO1C ABAT BCAT1 DRG1 DCD RPL13A TXN SCP2 PA2G4 GGCT TUBB2A CANX TMA16 CSRP2 GNL3L RAB11FIP5 DPYSL5 CNBP VDAC1 TBCB RPL35 CDC42 GFAP RPS28 RPL19 RPL3 RAB7A ECI2 RTCB RIOK1 MORF4L1 DCLK1 SEC62 ZRANB2 PSAT1 ENO2 NDUFS5 NOP16 G6PD ILF2 PSMB7 HNRNPH3 EEF1D DPYSL3 ALB FKBP3 RBM39 AGK MAP2 HRNR ANXA1 RPL35A ARF4 SDCBP JUP RPL6 DDAH1 RPL21 DLD RPS14 KPNA3 RBM8A SYNCRIP LZTR1 ATP5MK MSN RPS17 PRDX6 CCT3 GDI1 RPLP2 SEPTIN5 PPIL4 KHDRBS1 DPP7 SEPTIN8 UBTF SSR1 WDR77 RPL5 KRT14 DCLK2 CALCOCO1 MRPL33 RPS29 NES CASP14 PSIP1 RPL32 STK38 NEBL PYM1 FRG1 SLC25A11 CRKL RND3 TUBB4B GOT2 NOS1AP CCDC124 TMED2 DDX47 PAIP1 LSM4 ALYREF CCT8 NOSIP RAB10 SEPTIN7 MAPRE1 FUS DDX6 TECR AP2B1 PDAP1 LTV1 HNRNPD RPS3A RAN CSRP1 NTPCR RPL28 CCT5 TPT1 KRT6B RPS11 MRRF FBL TRIM4 TOMM34 LSG1 CLIC1 SNRPD3 HNRNPA2B1 FBXO21 IVNS1ABP PRKRA PSMB2 RPL23 SPNS1 SLC25A4 KRT77 TSLIG3A TRIM23 HSP90B1 SNRPD2 EIF5 COPS5 RPL12 PRMT5 GAP43 MRPL15 MAP6 ARHGAP26 PLRG1 NAA40 IFI16 ATP5PO NUCLEOLIN NARS1 KRT17 ATP5F1B RPS27A UGP2 ACTR1A TRMT10C KRT78 BDNF CLNS1A HSPA5 RPS9 RPS6 MTCH2 TFAM DNAJA2 PDIA6 VAPA RPL18A LGALS3 PHB2 SHMT2 SRP72 AP2M1 PDIA4 PSMD3 CD63 PGD PPP2R1A

Column: media-3.xlsx-ZCCHC17_KD_DSGs_637-Unnamed_4
Caption: to 637 unique differentially spliced genes (DSGs) in the ZCCHC17 knockdown model (Figure 2A, **Supplemental Table S3**)
Genes (590): CSMD1 RELN CTC1 RNH1 ACAD10 FSD1L BCL2L1 CAD CCNYL1 PATZ1 DDX39A HSD17B14 CCNH CGGBP1 RUBCN AAMP CCDC102B SRSF2 MADD ANAPC13 MRRF COBLL1 PPFIA1 RPL15 ZNF433 SH3YL1 TUBA1C AP2B1 PCGF5 PABIR3 ALDH3B1 SORBS1 ADCY6 CEP76 MRPL21 ZNF18 PLEKHG5 MPPE1 DPP7 USP36 PDIA4 IP6K2 NEFM GAA AK3 BLTP1 FASTKD4 CHST15 SRSF11 ZNF76 TNS3 IGF2BP2 EHMT2 HRAS MIB2 DMD H2AC6 SAMD4B DGLUCY SAXO2 GALE POLR2F HPS1 LIN54 TSC22D3 RFX4 FBXL19 CTDSP1 TIA1 FAM135A CARD8 ARHGEF2 CPSF7 MMAB DDX42 AXIN2 CNBP COL26A1 SLC2A6 HNRNPD SUOX TRAK2 UNC13A ENKUR UGP2 SULF1 BOD1L1 WDR53 ARID1A FAM76B ASAP1 GMPR2 MBD1 DHX34 DPH7 CCDC59 EPN1 LIPE PTPN13 STAU2 TTC7A RBM26 P3H2 AXIN1 VIM TBCK SRGAP2B OS9 SPART NBPF14 HIP1R NLGN3 SPTAN1 IDNK FAAP100 PBRM1 SHANK2 NAV2 MTHFR TOX2 ZNF275 SLC25A26 ZNF283 KIF23 HLTF CUTA PUF60 KTN1 LSAMP CBARP HEATR5B STUM PLXND1 PTPRD TIMM8B WNK1 SNAPIN APBB1 PABPC4 NSFL1C HNRNPU FRYL KCTD17 ZNF783 EXOC6B ABI1 ACTN4 WDR90 PROM1 DPF2 HMGXB4 MAST3 LRRFIP1 ADGRL2 NUB1 ZRANB2 C12orf60 MAP3K6 ZNF708 DOK1 DUSP12 TPRKB HSD17B7 CHORDC1 ZNHIT3 ALDH3A2 FKBP8 TNIK HMGCL FEZ2 EIF2AK3 AFTPH ARHGEF10L MRPL52 LCAT ST3GAL6 ATXN1 MST1 SLC35G1 ZNF384 ADAMTS7 ATPSCKMT CASK GLIS3 TMEM70 SON GIPC1 WDFY3 CAMTA1 KIF21A EXOSC2 SLC68A1 LRRC23 CPT1C CMC1 PDE9A FANCA PXN BOLA3 HYOU1 UPRT MTSS2 DNAJC22 GYG2 LDHA RNF24 CFAP276 PALS1 IRF2BP2 FKTN TENM2 ZBTB4 ACTR5 ATG2B DCAKD RAB9A YIPF1 CHTOP DOCK4 CHD3 STAG2 MLST8 CPEB3 LRP2 VPS13C ATP8B2 NPIPA1 RSPRY1 MGAT1 MLLT1 APOL4 EXTL2 CTNND2 SRGAP2C CCDC181 NKAIN4 PRR3 MTCH1 ZNF211 CADM2 SRRM3 ZNF367 PPP2R3C FAM111A THYN1 PLP1 LAMA4 CEP170 IGDCC4 GPM6B ROBO2 AP1G1 MRPL42 POLE2 STXBP1 C12orf43 NFKBIL1 LIG1 NKTR PHKA2 TMEM175 ZNF558 DCTN1 SSBP3 RAD23A NKD2 RBPMS ARFGEF2 PRRC2C TRPC4AP NT5M SP8 CCDC136 BRCA1 ZSCAN5A PTPRF ATP6V1E2 OLFM1 GNAO1 OXR1 SERP1 BTN3A1 SLC39A11 SNRNP70 LRP8 TMEM196 HFM1 KCNIP3 DHDH ADGRB2 DOCK6 ANKRD13D NSRP1 HNRNPLL ZNF138 PHF20L1 SCYL2 BEX3 NYAP1 EML6 MARK4 NCAPD3 RPP38 ANXA11 MINK1 ARMC3 NT5C UBTF SYNGAP1 OSBPL6 FMNL3 GANC UPP1 SLAIN1 DNAI1 CACNG7 CFAP144 YBEY NT5C2 MDH1B RALGPS2 TET3 OCRL MPRIP ZFP62 HCFC1 C6orf118 MIER3 FMNL2 SZT2 MOV10 RBCK1 KMT2C RNF146 SMG6 FUBP1 APLP2 PLEKHG4B MED24 AP1B1 ARID5A DGUOK TANC2 MTRR CHMP2A MYO9B SYTL4 PELI3 NAGA SETD5 HMGB2 RPRD2 THUMPD3 PSEN1 PTRH2 RGS5 FLII CNKSR2 VCAN ARMCX2 IFT46 ABCA1 ADCY5 NDRG2 LPIN1 HMGB3 TPM1 CEP89 PDS5B ELMO2 SLC25A14 EXOC1 BRSK2 P3H3 UVSSA NRXN1 SORCS1 GRAMD1A TACC2 ZNF487 UBXN8 FRY SSR4 RGS8 TAF1 GATAD1 HDAC4 MYO6 CNEP1R1 SBF1 DMPK IDI1 S100PBP GOLGA4 INTS8 RFC5 ZNF582 VPS13B PTPRS NOVA1 NPHP1 ZNF519 ARHGAP17 CARMIL1 RHOT2 DGKA CPTP NR4A1 TOP3B ZFP1 MRPL43 MEGF10 CREM AURKAIP1 CTNS NPNT ORC3 CNOT4 SHQ1 AGRN TPX2 CHD7 SIRAL2 PPIL6 ETFDH PDSS1 CERS6 PODXL SERBP1 PPP4R1 ABCC10 CHID1 IKBIP SYNE1 ORMDL1 NDUFV3 LMO3 ARHGAP12 IQCE GIT1 SARAF MMD EXOC7 HDAC7 FHOD3 DNM2 PLXNB2 ZNF711 ACIN1 MXRA7 ROMO1 RBM33 TMEM41B PEX5 RFXANK DPH3 MRPL32 PLCE1 NRF1 EAF1 RFX5 TRAF3IP2 METTL21A BMP2K ARMCX3 CMC2 EXD3 SMARCA1 ZNF680 TMEM200A PPP1R26 TENM4 BAG6 NEO1 IFI27L1 TMEM42 TMEM108 KATNBL1 EZH2 VWCE ADGRB1 SHISA5 CDKN2AIP MYO5C ECHDC1 AP1AR FAT3 CRACD RMP64 PAM HNRNPAB SRP9 PCMT1 SPACA9 SEPTIN9 KIRREL1 PLEKHM2 MAGOHB COX20 LOC102724594 MIPEP IFTAP ALKBH8 SBNO2 CENPX IL17RC KIF13B SCRIB CTBP1 DTYMK FGFR3 RHBDD2 SS18 SRRT HDAC5 BRD2 DCAF1 CARD19 SDR39U1 COLGALT2 BCAN TELO2 WDR59 NABP1 CGRRF1 CRACDL CIT BCHE SEMA6D SPHK2 SRGAP2 ATAT1 CWC25 CDKAL1 ELF2 HS6ST2 CLTC STIM2 GLCCI1 TANK PPFIA2 CA14 MYLK YTHDC2 NHLRC3 C17orf75 HARBI1 PAPOLA STK36 AGAP2 RFLNA MAP3K7 GKAP1 ADGRL1 ZZEF1 MECP2 SMOC1 FLNA KCNH8 VPS26A DPP3 C1orf52 C1orf159 FCSK PLEC NMT2 AHDC1 ZC3H13 MTMR3 ARFIP1 NINL CIAO2A U2AF1 FLNC PQBP1 LAMA1 TMEM260 MRPL55 TTC17 EXOC6 TMEM150A SHC4 DST ENDOG IL1RAP UBP1 WNK2 ADORA1 AAAS ZMIZ2

Column: media-3.xlsx-ROSMAP_AD_DSGs_323-Unnamed_4
Caption: to 637 unique differentially spliced genes (DSGs) in the ZCCHC17 knockdown model (Figure 2A, **Supplemental Table S3**)
Genes (313): SREBF1 MARK2 NCOR1 NFASC DPF2 PHF14 ABI1 ACTN1 ZFAND1 SDF4 PCNT TMEM63B KANSL3 AMPD2 ADORA1 FAT1 CPNE1 ANKS6 IFT38 PHLDB1 PHC2 BTF3L4 HMGN1 DBN1 MLLT1 RBPJ MAPRE3 ARVCF TRABD ANAPC11 MACROH2A1 TNRC6A SNRNP70 BCL11A PTPRF ENAH HLA-DPB1 ARFIP2 SPOP B9D1 UBP1 ZNF276 ATG101 AGFG1 ADGRB2 LRRC75B ITPRID2 LIMCH1 SLC38A5 PIAS2 PAPOLA TEPSIN TMEM69 SPATS2L FMNL1 ADGRG1 IFT22 BCCIP MVD BCAS1 BAG6 HIRIP3 MBP RBM26 FAM219A MGLL SLC39A12 MAGED4B MEF2A MORF4L2 ETFRF1 HDDC2 FHL1 SYNPR CLK4 ZNF384 GIT1 ANKRD10 CAMTA1 KCNC3 DNAJC5 ZDHHC8 PRMT2 RTKN NUBP2 CLASRP PKIA ZRANB1 MSI1 INF2 UFM1 SEPTIN8 HNRNPUL1 AP3D1 ACIN1 DDX17 TP53I13 CPT1C CAMTA2 PRRC2B CARMIL2 DCN COA1 RGS14 ASIC3 DGUOK NEO1 PIK3R1 CAMK1D LSM1 NME4 MYH10 FAM13A USP20 UPF1 DST VGF GPM6A NEURL1 NOC2L TMEM98 BBIP1 TARS2 FASTKD4 MARCHF7 ZNF706 PLEKHM2 ANKRD16 CLTA SZRD1 POMT1 FGFR2 AP1S2 OCIAD1 MAPDA TAC1 SYN1 DHX8 SCRIB CBX5 GDE1 DOCK9 TCERG1 NRGN FGFR1 CHD5 ODF2L EIF4G1 TCF7L2 ATP2B3 AGRN CD46 MOBP PTPRS FLNA MAGED4 AP3S1 TLN2 RAB3GAP1 LRRC20 PPP6R3 STMN4 WASF3 SPINDOC SGCE CENPV HSCB ATG9A ARHGAP21 ILRUN UNC13B LUC7L3 PLCG1 PAK4 AOPEP PLEC CNKSR2 CTNND2 ZNF598 PTPRK VMA22 IMP4 MACF1 KNOP1 PANX2 SEPTIN9 HSF4 NHP2 FAM184A DNAJC13 FRMD4A CUX1 PUF60 TNK2 AKAP8 NCK2 MAP4K4 GATAD2A CLASP1 BCL2L1 YWHAB MBD1 DOP1A PLS3 MYO6 ACTN4 PRPF40B SRCIN1 EVL CEP290 CBARP ERGIC3 ZFYVE21 DDX39A HCFC1R1 SPTBN2 BCLAF1 ARHGEF2 DYRK1B SNRPA1 ALCAM UQCR10 SYNGAP1 EPRS1 SH3BP2 ARMCX1 PLEKHG3 NABP2 BRD9 ECI2 ZSWIM8 RANGRF ILK URI1 MAGI2 C12orf57 CREM GRIN2C TACC1 UQCC5 STRBP KCNIP2 WBP1L PATZ1 MINK1 ARPP21 BUB3 RAPGEF3 WDR13 CDC42 TMEM11 CHD1 SLC25A29 ROM1 TUSC3 PDCD2 TESPA1 TACC2 MADD SEC24C RGR MRPL32 PRPF38B MTSS2 LY6E FMNL2 FAM53C DAAM2 MAGED2 QKI HES6 CARNS1 RXRB RCE1 CCDC34 PLCB2 ARHGEF10L CHLSN RUBCN MYEF2 PFKFB3 MPST TARS3 TTC17 XRN2 TNRC18 PPP3CC DOCK10 C1orf122 HM13 ATP1B3 ARHGEF11 GTF3C1 MOK TSC22D3 CAMK2D CRYAB CPTP TPD52L1 EHBP1 AXIN1 ARAP3 CSDE1 CCNQ MICAL2 NDUFB11 AP2B1 SUPT5H KAT5 ATAT1 PACSIN2 RNF220 SLC25A25

Column: media-3.xlsx-TAU-OE_DSGs_91-Unnamed_4
Caption: to 637 unique differentially spliced genes (DSGs) in the ZCCHC17 knockdown model (Figure 2A, **Supplemental Table S3**)
Genes (91): REPS1 SLC43A2 DLG4 DNM2 ACOT9 MPZL1 PTPRU PKP4 ADAM10 CLSTN1 EHMT1 YIPF3 MYO6 RAD23B EPRS1 CEP85 PACSIN2 FAM222B EPB41L1 ERC1 PHPT1 EPB41L2 TBC1D23 SEPTIN9 CLCN3 TRAK1 AP1B1 NSFL1C TPM1 PPM1G KPNA1 SMARCA1 SLK TFPI SSR1 MPRIP SDAD1 CAMK2D CTNNB1 APP MAP4K4 MAPT ATL1 MEAF6 ANO10 NVL NEO1 TSC22D3 FN1 CCSER2 SH3GLB2 ACTN4 C1orf54 RPL30 GPM6A CSNK1A1 CD46 OXR1 SCAPER BUD31 TMEM184B NBPF12 SH3GLB1 RPF1 DVL1 HYCC1 SSBP2 DYNC1I2 CIBAR1 MED23 HNRNPC DNMT3B FAIM MAGI1 FLNB CERS6 CACNA2D1 AGRN SHANK3 ADD1 BLTP1 KCNAB2 NRBP1 UPF3B LRRFIP1 BICD1 RBFOX2 SET KIF1B TACC2 CLASP2
